Paper: PMC7333332
Source: Rummagene, which extracts columns of genes from supplementary tables. Genes are given as human symbols even where the study used another organism, and not in the table's order.

Column: 12859_2020_Article_3605.nxml--Gene
Caption: We applied our DiNeR framework to **1**  A list of DiNeR prioritized TFs using the network hubs of the K562 vs. GM12878 differential co-regulation networks upon different subsampling of the entire genome. Perc. Incl.: how many rounds of simulations out of 100 this TF has been claimed as a network hub. Lit. Supp: whether there is literature support to link this TF with cancerBRCA1FOXK2RAD51ZZZ3RBBP5BMI1H3K27me3BACH1
Genes (7): BACH1, BMI1, BRCA1, FOXK2, RAD51, RBBP5, ZZZ3
